Paper: PMC13546487
Gene lists read by software from the paper's tables and supplementary files (Rummagene). Names were converted to human gene symbols, whatever the organism studied; row order is not kept.

Column: v1.xml-Table_2-Gene
Genes (5): ZBTB16 GFRA1 PRM2 GAPDH BAX
